Source: Rummagene, which extracts columns of genes from supplementary tables. Genes are given as human symbols even where the study used another organism, and not in the table's order.

Genes (16): ACAN ADAMTS4 ADAMTS5 ALPL BGLAP COL10A1 COL1A1 COL2A1 IBSP MMP1 MMP13 MMP3 RUNX2 SOX9 SPP1 YWHAZ
Column: fimmu-16-1495613.nxml-Table_2-Gene

Paper: PMC12146386
